Source: Rummagene, which extracts columns of genes from supplementary tables. Genes are given as human symbols even where the study used another organism, and not in the table's order.

Genes (15): ARG1 CD163 CD44 ENO1 GADD45A GAPDH HERC5 HGF IFIT1 IFIT2 IFIT3 LCN2 MAPK14 MMP8 RSAD2
Column: 12920_2023_Article_1482.nxml--ID
Caption: classification of each gene was obtained. The results are listed in a table (Table **5**)  The PANTHER classification system of hub genesENO1MMP8CD44HGFGADD45AMAPK14CD163LCN2GAPDHARG1HERC5IFIT2IFIT3RSAD2IFIT1

Paper: PMC10012314
